Paper: PMC4596400
Source: Rummagene, which extracts columns of genes from supplementary tables. Genes are given as human symbols even where the study used another organism, and not in the table's order.

Column: dsv017.nxml--Tissue_type
Caption: showed strong negative correlation between the levels of gene expression and CpG methylation (Table **3**)  Correlation between tDMCs and the level of gene expression from the neocortex, muscle and spleenNeocortex2MAPT12SYNE11MuscleEXOC27FGR6MAP2K7NR5A210PCOLCERAB22ASLA-7TUBGCP6VGLL2XPO411SpleenALDH3A1KIRREL3GTF2IRD1UBA52CD163HMHA1RPS2117SLC9A3R2ZNF646ADAMTS44TBKBP1
Genes (22): ADAMTS4, ALDH3A1, ARHGAP45, CD163, EXOC2, FGR, GTF2IRD1, KIRREL3, MAP2K7, MAPT, NHERF2, NR5A2, PCOLCE, RAB22A, RPS21, SYNE1, TBKBP1, TUBGCP6, UBA52, VGLL2, XPO4, ZNF646
